Source: Rummagene, which extracts columns of genes from supplementary tables. Genes are given as human symbols even where the study used another organism, and not in the table's order.

Genes (12): IL9, IL6, IL5, IL4, LIF, CCL2, IL2, IL17A, IL15, CCL11, CXCL10, IL10
Column: jof-09-00087.nxml--Cytokine_Abbreviation
Caption: of RAW264.7 cells after 6 h treatment with IMPP-Rb. The results are summarized in **Table 3**  Cytokine induction by IMPP-Rb in RAW264.7 murine macrophage cellsCCL11G-CSFGM-CSFIFNγIL-1αIL-1βIL-2IL-4IL-5IL-6IL-9IL-10IL-12 p70IL-15IL-17IP-10LIFMCP-1MIP-2MIP-1αMIP-1βRANTES (CCL5)TNF-α

Paper: PMC9864380
